Gene lists read by software from the paper's tables and supplementary files (Rummagene). Names were converted to human gene symbols, whatever the organism studied; row order is not kept.

Genes (16): DMTN, ABAT, ADRA2A, SYNM, MAP1A, LMLN, FADS2, LEP, PAPPA2, NPRL3, KATNAL1, POMGNT2, RAB6B, LY6G6D, HBQ1, FIRRM
Column: 41467_2025_Article_61931.nxml-Table_1-Gene

Genes (1316): BET1, TAF2, VTI1B, PRTG, RHOF, CUL4B, ADGRG6, TMEM185A, TAOK1, MMRN1, STRN4, WWOX, HYI, PCDH12, HOOK3, ANGPT1, USP12, SLC35F5, SKP1, ADCY3, DAAM1, RPN2, METTL15, ARHGEF40, DENND1B, BNIP3, TM7SF3, CD68, ZFPM2, CALM1, BLOC1S6, DUSP22, GTPBP2, RNF115, ACTN1, PAPSS1, ATP2C1, PUS7, ASAP2, PRPH2, RTN2, GALNT1, MAPKAPK2, GINS1, CPAP, LCLAT1, OSBP2, SLC44A1, CASP6, RNF208, ACP5, ERO1B, HIF3A, CXCL8, CDC14B, XPO7, ASAP3, FBXL4, SLC33A1, GDE1, ARPP19, ARHGAP10, SLC30A5, PLEKHA8, TMEM138, SLC9A6, BIN2, IDS, SNX3, TSPAN18, VSIG2, PCYOX1L, PDE5A, TMBIM1, SSH1, TOM1L2, DNASE1L3, UBASH3B, CD83, DR1, DNAJB2, MPIG6B, VPS8, VAMP7, RGS10, ANKRD65, CD164, ATP8A1, SNN, ARHGAP5, GOLGA8R, TAOK3, ST7, ALDOA, STMP1, CLIC4, CCDC171, ADAM9, ADAT2, PDGFC, DLG4, ABLIM1, F8, ACOT7, ZC4H2, GNB5, TMEM167B, NTAN1, FURIN, TMEM164, TBL1XR1, SRGN, SLAIN2, L3MBTL1, ZCCHC2, RABGAP1, DYNLL2, PPM1L, ATF4, AIDA, MARVELD2, FBXL20, DNAJC16, TLK1, MTSS2, WFDC1, UQCRH, AKNAD1, FHL1, ADAMTS4, MTPN, ULK4, KIFAP3, HSD17B12, NUDT22, NEMP1, NCOR1, THBS1, DNM3, MIGA1, DGKD, CDH6, ZFTA, SEMA4D, CTTN, FAM149B1, UBXN2A, RHEB, CMTM6, CLCN3, FANCL, MEST, TAF10, MTMR12, G6PD, CTSD, ARMCX2, PLPPR4, SIGLEC6, ST3GAL3, SHOC2, SLC25A15, LZIC, REEP3, SALL2, HMGN1, CCL2, MARCHF2, TMEM63A, B4GALT6, SSBP2, ATP11B, AK9, ADAM10, MACC1, LARP4, MFSD1, OPHN1, ABCC4, SPX, FBXL17, SLC1A1, ANO6, MTR, RNASEK, XK, TET1, TOGARAM1, BABAM2, NTS, ABCC3, SYTL4, ROBO4, VEZT, PLAG1, MAPK1, BARD1, LEPROT, SCAI, TRAPPC3L, EFHC1, INTU, DPY19L1, FSTL1, TMEM67, GPD1L, RNF103-CHMP3, APLF, PEDS1, ARPC1B, CYB5R3, MMD, CD9, INPP5A, DAG1, NCOA7, CTNNBIP1, TMEM87B, PPIF, MMP1, SLC6A4, SCYL2, STIM1, DSTN, AURKA, RSRC1, ADIPOR2, UBAC2, NUDT19, ATP7B, FANCC, KIAA0319L, TEX2, ABCB10, VMA21, TMX1, DPCD, CHST12, NAPA, UBE2J1, BRIP1, CFAP184, NDST1, PRR4, KIF2A, CCM2L, MYH9, DBN1, SPRED2, SLC17A5, MPST, MYL9, RNF216, MLLT3, DENND4A, TUBA4A, CFAP161, GATA1, ZC3HAV1L, BMP2K, SEPTIN6, CDYL, RCAN3, NCOA4, ZNRF3, CAVIN4, ITM2B, CTPS2, CPEB2, YPEL2, COXFA4, CLIP1, BTBD2, ASXL3, GNAQ, ARPC4, GRAP2, PRKCB, CHD9, BRK1, MCTP1, CAPZA2, PTDSS2, DGKG, KLHDC8B, TRPC1, TUBA8, USP33, CAVIN2, LHFPL2, GSAP, NDUFAF2, CERS2, MAML3, PDK1, CUX1, TXNDC16, APP, PAPPA2, SAV1, ANAPC5, PHKB, UQCR11, GSK3B, BBX, CSDE1, USHBP1, KCTD18, P2RX1, ARHGAP6, SRC, MELK, SMIM3, NAA16, ABLIM3, FLVCR1, PTK7, CD47, YTHDC2, ZMAT3, ADD3, ZFAND3, KIF24, BTBD6, SH3TC2, CCNY, RAMP2, USP30, PACSIN2, MYLK, G3BP2, VCL, GP9, RAB3IP, TLR5, CD36, IQGAP2, SMPD1, PRTFDC1, C21orf58, SLC24A1, NIPSNAP3B, FOSB, PCCB, GCLM, DPY19L4, C3orf52, NCOA2, MAN2A2, SLC22A17, SRPRA, FAXDC2, PRG2, TTYH3, FAM234A, NNT, ACSL4, FAM193B, SLC44A2, PPT2, LSR, TMEM181, DROSHA, PHTF1, GSTM3, CAMTA1, PTPRS, ITGB5, JAM3, SLC38A9, DYNLT3, ORMDL3, ZNG1F, ALPK3, RERE, ABHD4, CHEK2, CCDC14, DGCR2, NSMCE3, STK40, IGF2BP3, PLCB4, CLDN5, DUSP19, CNOT6L, CEL, AP2M1, ADCY4, GPX3, AIG1, LRBA, CD99, PFKM, TBXA2R, ATP2A2, TRIP11, TAX1BP3, ZXDA, RAI2, CLU, SPTB, SMAD7, XPO1, VPS54, EGR2, LMLN, ZNF730, NCKAP1, DSEL, CCND3, DEDD, TUBB4B, SENP2, INPP4B, SCFD2, LRRC37A, TNXB, RTN3, KNL1, FANCB, EFNB1, TPST1, GDAP1, EPHA2, SELENOT, MAGIX, TTC39B, CYREN, SAXO6, GOLGA8B, TNS2, ADHFE1, PINLYP, AGO2, HIPK3, VNN1, MYL6, ZC3H12C, MIF4GD, RO60, AP2B1, SPECC1, MGAT5, ARL6IP1, BPNT2, GFPT1, FYB1, GP1BA, SLC25A43, CDK14, SCN1B, CEP20, MAN1A1, DRAM1, RMC1, XPR1, HBQ1, ADCY9, CDC25C, USF3, LY6G6D, FN3K, DIPK1B, MINDY2, CMKLR2, DNAI4, JAG2, DGKI, ABHD16A, PF4, TRIQK, ATP7A, TSPAN15, ARHGEF15, CYB5R1, CECR2, MYO5A, MTFR1L, RAD54B, MEPCE, PIGB, KLHL8, HACD4, CETP, F2RL3, SENP1, NID1, HCAR2, PBLD, LPP, NCK2, GALNT12, CDKAL1, SLC16A7, ADGRF5, PDLIM1, MASTL, TEAD2, MBTD1, DPYD, TM9SF3, UGGT2, GOLGA1, SGMS1, ST7L, RNF11, NIPA1, CGRRF1, TPM2, AP4S1, MFF, APPL1, TP53TG3, SUSD1, FAM177A1, NPRL3, NRDC, CGB7, RNF13, SLC22A23, SEMA4B, ZC3H7A, GGTA1, EHD3, ZNF248, EIF2AK1, LIPA, TSPAN9, RAMP1, CFL1, GALK2, PYGB, TPM4, CAVIN3, RAB27B, STT3B, CRIP1, ABAT, SPDYE2, YIPF6, RGS6, C1GALT1, BMAL2, DNM1, PEAR1, NEURL2, CACNA1H, PIGN, MAGI2, RSPH9, UBE2H, TMEM41B, TEX9, KLHDC1, NHERF2, REPS2, RAC1, TMEM64, SLC37A1, F2R, TSHR, PDIA3, TLN1, ENTREP3, ITGA9, SMAD2, PRKAB2, SNX14, CETN2, FKBP1B, CDC42, UBE2F, AZIN1, SORT1, PPBP, FADS2, STX1A, FHIP2A, TSPAN33, MFAP3L, PKM, MVB12B, TNPO1, SCML2, VPS13A, PHF20L1, ELOVL7, YWHAQ, PTPA, LRRFIP2, ACTB, ORC4, SYNM, CDK2AP1, LAMP1, NAP1L1, STK4, ICAM1, CEP128, GSN, NDRG4, HYAL2, PAWR, SELENOF, ZNF300, TPGS2, HINFP, RABL2A, CAPN1, ZMPSTE24, TMEM219, CKAP5, CTDSPL, MED12L, PRDM5, PDLIM5, SESTD1, SLC9A1, GET1, IGFBP5, PLA2G4A, AGPAT1, TUBA1B, IL6ST, ARF3, CARMIL1, FLNA, ZNF551, PNMA1, ATF7IP2, ZNF334, SPATA18, TNFSF4, GRHL1, TMC7, STXBP4, KIAA1191, PLA1A, RAB31, CDC42BPB, CALU, IGSF10, ELK3, RAB37, RIC8B, G0S2, MAP3K5, ZGLP1, SRSF8, DNAJC3, OAZ1, TBC1D5, C18orf32, CDKL3, NREP, TST, TMOD3, VPS41, NT5M, TUBA1C, HECTD4, PTPRF, SLC35E1, ABCB6, MRS2, ZNF778, SUSD3, PITPNM2, HK1, PLPP7, SLC39A3, MPP7, CHD1L, HSPA12B, BCAP29, DNAH14, TC2N, CX3CL1, TBCK, HDHD2, FERMT3, ANKRD28, ARHGDIB, GPX1, GRK4, KCNMB1, PEDS1-UBE2V1, CMTM3, SIAE, ABCA6, SELENON, UGP2, SNX13, BIVM-ERCC5, DSE, IL3RA, ZBTB34, TCTA, CNTNAP3B, TDRD3, GP6, NOS1AP, TSPAN13, ARMCX3, NID2, STK24, KIAA1614, LHX6, TTC8, CD151, DOCK6, MIPEP, IRS1, SUMO3, SLC35G1, IRAG1, MAP4K5, MYOM1, TARS3, ZNF185, THOC2, NHLRC2, PTGS1, RAB6B, CCDC138, WDHD1, ARHGEF25, CALCRL, POMGNT2, SLC39A8, TMED3, PTH2R, GPX4, CPT1A, ATE1, GALM, CCNG1, TRIM58, IGF2BP2, ANKRD10, PCSK6, PARK7, LEPR, ACP1, MINDY1, SMYD3, RAB38, ZNF492, TUG1, ASXL1, SLC38A12, CALM3, GNA12, CDS2, ARHGAP21, PANK3, MADD, ANKRD13C, TMEM165, SNTB1, NUPR1, GSR, CCL3, TRPC6, CCDC92, RARG, SMOX, GOLIM4, UBE2E3, YES1, MGLL, TBC1D23, RASA3, SPINT2, TBC1D13, IKBKG, BACE1, LIMS1, MFSD11, UBE2D2, XYLT2, CLEC3B, DMTN, ABHD6, WDR86, YIF1B, GLCCI1, TMEM68, MAGED2, SELP, USP34, STK39, PRKCA, QSOX1, SH3BGRL2, INTS7, MCUR1, LRRC8D, NDUFAF6, GALNT2, ERBIN, KCNA3, MTURN, FBXW11, MAX, BMP6, TNIK, PAN3, ARHGEF7, RNF24, ZYX, EDEM3, RELCH, IFI27L1, SSR4, ECE1, PLOD2, DNMT3B, CDKN2D, LRRC8B, SH3BGRL3, SLC35D2, GPR137, FAH, SEC14L1, EIF4G3, ZNF430, RIT1, SEPTIN5, KIF3C, POLA1, ATP2A3, C12orf75, XPNPEP1, NRGN, ABCA3, SDC4, LAMB2, TMBIM6, SLC35D1, ARHGAP18, IFT80, PPM1A, ATL3, ACTR3B, CSTPP1, TXNDC5, SLC24A3, RPAP2, CRISPLD1, ITGB3, ETFA, MAST4, BBOF1, CUL5, FBXO48, CDH5, PTPRD, RAP1B, RAB3C, DGKH, TADA3, UXS1, CRACD, FGD4, POLR2G, C1orf198, ZNF385C, GPR180, ZNF823, PRKG1, PPP3R1, TGFB1I1, C2CD5, NR4A3, HTT, TASOR, CENPV, IL7, DCTD, UBL4A, ESYT2, STRIP2, CMIP, DNAJC6, GALNT10, SERF2, ME1, GUCY1B1, PLXDC2, HSFX2, WWP1, C22orf15, CPLANE1, SLMAP, UBR1, ABI2, ACE, TEK, RAB6A, MED13, UNC5B, ETV6, MEA1, GAS2L1, SEC22A, SAMD14, EEF1AKMT1, LYRM9, PLA2G12A, RBM41, F13A1, STIL, SAT1, FAM20B, SH3BGRL, ABL2, HCAR3, WNT4, USP39, NFE2L1, SEL1L3, TNFRSF4, EGR1, HLA-E, ZFAND6, MEMO1, ZDHHC2, MOB2, RAB32, RANBP9, IVNS1ABP, NTN4, ATF2, PRUNE2, ATPAF1, TMEM158, WIPI1, RHOBTB1, TANGO2, ILK, IL18RAP, PANX1, SLC10A3, NRIP1, SNRPN, STPG1, RNF170, INMT, HEG1, ZNF77, PRKAR1B, LGALSL, ZNF25, RTN1, FKBP1A, RC3H2, TBC1D14, NBAS, IFI27L2, GNA13, BTBD7, NPAT, LOXL3, KANSL1L, LEP, NDUFAF3, LAT, UBE4B, PIK3C3, PTK2, USP31, FCER1G, APLNR, HEATR5A, ROCK2, PCGF5, RBPMS2, CDK19, NBEA, ATP6V0E1, ZNF664, MCFD2, ZMIZ2, STARD3NL, DCAF17, TUBGCP4, ZNF257, LYPLAL1, ENDOD1, ABCC1, TDRP, GRK5, SLC9A7, SEC63, MAPK6, PLK3, POLE2, TJP2, NNMT, YEATS2, WBP1, METTL22, VEGFC, CST3, AP1M2, SOX17, GPD2, MSANTD3, RAB1B, VAV3, SPDYE6, TAGLN2, KANSL3, TRAPPC1, LRP8, CALD1, NEK1, MGA, ZNF718, CLIP2, SULF1, LRRCC1, ODC1, CHIC1, CDKL1, PRKAR2B, SOX7, DTWD1, AP1S2, TMTC3, QTMAN, ATG9A, MITD1, PPP1R3C, DLG1, NDC1, ZEB1, TCEA3, RAP1GDS1, SLC9B1, WRNIP1, HCST, SNAP23, CD109, ORAI1, EIF4G2, KMT2C, SEPTIN11, TP53BP2, POC1B, FER, PARN, GUCY1A1, MLLT11, MARCHF6, ATAD2B, WTIP, LIMS2, PARVB, LNPK, TTC7B, TUBB1, ZWILCH, TAB2, CERS6, KIAA1549, USP37, EHBP1, KIFC3, ITGB1, ASAP1, ITPR2, ATOH8, PTGS2, CENPI, UGGT1, PPP2R5A, LY6G6C, F11R, CDKN3, ZCCHC24, UBE2W, RGPD6, FAM13B, HPSE, TAL1, GDI1, DNM1L, JUN, VGLL4, SMTN, ACVR1, PEX3, PAK4, PKP2, TTC33, EPOR, RGS5, KPNA3, GPR108, ANKRD9, KIF18A, PGM2L1, PIP5K1C, AK3, HLA-B, ARHGEF12, PABIR2, RAB11B, KCTD20, CDC27, NAP1L3, CRYL1, TMEFF1, LOX, GRB14, EVA1C, TMEM40, SRSF6, SERPINE2, ZCCHC17, LMNA, TPST2, HIPK2, ABRAXAS1, INF2, KATNAL1, PECAM1, WDR1, AGBL5, PRDX6, FOS, AGPAT5, LPAR5, MIGA2, PTTG1IP, IFT88, TET2, SEC23A, DPY19L3, TREM1, CCT2, PROS1, ACCS, ZNF525, KIDINS220, ARF1, ARHGAP32, CRAT, MGAT4B, HNRNPLL, VKORC1, SLC9A9, GMPR, SCN11A, SPATS2, ACTR10, GNG11, LCORL, VANGL1, MAP1A, HTRA1, P2RY1, SLC27A4, FAM222B, PPDPF, LAMTOR1, PSD3, MAP1B, RTN4, WBP2, ST8SIA6, PRSS53, PTPN12, MYH11, GLCE, TAGLN, TPP1, CD84, TWSG1, CCIN, PRUNE1, CREG1, SFXN3, LCOR, HROB, MPHOSPH9, NEK4, JAG1, KRT19, ITFG1, FMO5, PODXL, ZNF625, GSTO1, MCU, MLH3, KLF7, PDLIM7, ASS1, PLXNA4, VEPH1, CNN1, TGFB1, STAU2, CAPN8, BRWD3, WIPF1, BBLN, LUZP1, MFSD6, DIAPH1, MBD5, PDZD2, SLC45A4, HACD1, PTPRA, PPP2R2D, ANKRD33B, CENPK, PHTF2, WDR11, VAPB, UBA7, LIN52, DPY19L2, CRKL, ZFYVE21, CDR2, ALG10, FADS1, CAPNS1, ZMYND8, ADRA2A, TAB3, SCP2, PTPRJ, SGK1, SIAH2, CDIP1, TMPPE, SLC50A1, ATG4C, SSX2IP, FIRRM, OXCT1, RHBDD1, ZGRF1, NFIB, EMD, AMFR, MICU1, TMPRSS13, MAN2A1, MAP4K2, STXBP5, CTIF, SMS, BICD1, HDAC11, ITPR1, HSDL1, MBOAT2, PDIA5, C12orf76, LTBP1, CPA1, PHF7, PPHLN1, RAB10, DDAH1, COL6A3, USP45, NFAT5, GSTM4, ADI1, ADCY6, NUDT21, MRAS, MKKS, ALOX12, CORO1C, LNPEP, GOLM2, TMEM45A, SPDYE16, DAP, PDE3A, HPS4, MT1X, GPR137B, UBE3B, RNF217, SREBF2, PDK3, JARID2, AHCYL2, MINK1, POLI, RNF6, VCAM1, ARF5, TBC1D32, B4GALT1, EXOC3L1, ANKRD11, VAMP4, NAALADL2, SELENOI, ANKH, NIPAL3, VWF, MTMR2, TSPAN2
Column: 41467_2025_61931_MOESM4_ESM.xlsx-S_data_4-DESeq2-Gene

Genes (309): ADCY6, ZFP37, ARMCX2, ADGRF5, PBDC1, ITGA3, TEK, MYH11, ADIPOR2, VSIG2, ZGLP1, SAXO6, PROCR, XYLT2, UBA2, MYL9, LY6G6D, RNF115, MAN1A1, RNF217, FOSB, ATP2A3, HTRA1, BBS5, HSPBP1, ATP11B, STPG1, BTBD6, TSPAN18, IP6K2, MARCO, SPAG7, PRUNE2, NIPA1, PRKCA, PLA2G4A, CARS1, ACE, CLIP1, PAK4, EMD, PLK3, MAP1A, PPP3R1, EGR1, ZCCHC24, CTDSPL, PTPA, ASXL1, HYAL2, CALCRL, SGK1, TMPRSS13, EHD3, MMS22L, WBP2, TMC7, RASA4, STRIP2, ANGPTL2, UGGT1, FBXL17, IFI27L2, FBXO48, FADS2, SLC24A1, MVB12B, FHL1, CDKL1, SCFD2, GSAP, TMEM158, ZMPSTE24, KRT19, RAMP2, SLX9, SH3TC2, ENTREP3, TEAD2, KRT81, HBQ1, NTN4, SSR4, DGKI, ZNF532, ARHGAP18, SCAI, COL6A3, CREG1, RAB6B, THNSL2, ZNF343, MDP1, DCUN1D3, GPR37L1, HSPG2, NECTIN4, CRIP1, ZNF77, WWC2, PRKG1, CCIN, CD164, CNN1, ARHGEF12, ETV7, POLR2G, NUPR1, ACP5, ABAT, TPM4, WDR11, SLC9B1, NDRG4, ZNF30, CD36, KATNAL1, SRPRA, ZNF707, ZFX, CMKLR2, RC3H2, GBP2, NHERF2, CC2D2A, KIF18A, ODC1, SELENON, ZNF551, LOX, ORC4, PLA1A, NOS1AP, GPX3, MAP2K3, SPATA18, ORMDL3, ITPR1, F11R, TMOD3, PTPRJ, TMEM237, AGPAT1, PTGS2, GAPVD1, F8, UHMK1, DUSP10, FLNA, FAH, HSPA12B, NDUFAF2, GPR180, GZF1, PEDS1, TTC5, ZEB1, UBE4B, PAPSS1, VNN1, SNRNP35, EXOC3L1, RP9, SAMD14, HCAR3, CXCL10, VCAM1, DNM1, DNAJB2, VEPH1, CCNY, ZNF257, PPP2R2D, ID2, FN3K, ARHGEF25, ZFTA, TNFAIP3, CEL, MAX, SLC44A1, ACOT7, LPAR5, USHBP1, LZTS3, USP31, DGKD, CMTM3, MGLL, ADARB1, NIBAN2, NFE2L1, SLC27A4, CDC42BPG, PGM2L1, MAML3, ATP8B1, CFAP184, CPEB2, POMGNT2, ZSCAN21, ROBO4, PPARD, OSBP2, DBN1, KLF6, PCCB, PER1, SLC24A3, DOCK6, GRK4, MAPKAPK2, SEPTIN5, ADCY3, CCL2, CRACD, ITGA9, AHCYL2, ZXDA, HCST, BTBD2, NPRL3, TXNDC5, DPY19L3, NUDT19, GALNT12, DPY19L1, RBM22, BNIP3, FMO5, CAVIN3, TLR5, GTPBP2, ARFGEF2, RHOBTB1, CASP6, SMAD7, ABLIM3, PNMA1, ZNF391, WDR86, MARVELD2, DTNBP1, NDUFAF3, NID1, MTMR12, PTPRS, LUZP1, CDIP1, IQGAP2, KATNBL1, KCNMB1, ARHGAP21, EEF1AKMT1, IGFBP5, MTMR2, TRIP6, RBSN, HCAR2, COQ5, CGB7, DMTN, PITPNM2, NCKAP1, SELENOT, CRAT, PAPPA2, CPA1, IGSF10, SEMA4D, APOO, TMEM67, PUSL1, ANAPC5, ABCB10, GLOD4, LEP, EFHC1, AKNAD1, HEG1, VAMP4, TPPP3, MINDY2, RNASEH1, BUB1, RALYL, ETV4, CHCHD6, PDIA5, AK4, MIPEP, ABITRAM, CFAP161, SYNM, DNAAF4, ASS1, CCL3, ADRA2A, HROB, FIRRM, CDC25C, NDUFAF1, LMLN, LAMP3, LENG1, DRAM1, TYW2, TENT5B, LYRM9
Column: 41467_2025_61931_MOESM4_ESM.xlsx-S_data_5-345DEGs-Gene

Genes (122): PSG9, RHOV, SLC2A5, HSD17B1, MS4A3, TINCR, SLC7A2, CAMP, CMKLR2, POU2F3, ESRRG, HPSE, DLX3, PSG11, CDO1, CSHL1, PSG3, VGLL3, KRT81, INHA, TRPV6, ARG1, TEAD3, FCGR2A, PSG2, SERPINB10, LEP, GRB7, TNS4, KRT7, XAGE3, IFI27, SLC6A2, TMEM54, PSG6, SLC30A2, HSD3B1, CAPN6, PGLYRP1, PSG4, PGF, KRT80, COL17A1, BEX1, SYDE1, GDA, SH2D5, LGALS14, RETN, TFAP2A, TFAP2C, EFHD1, PAGE4, HTRA1, EBI3, PACSIN3, C2orf72, PSG1, GRHL2, EXPH5, NRK, SEMA3B, ALAS2, GLDN, IL36RN, DEFA4, BTC, EGFR, ACOXL, CYP19A1, RHOD, SLC19A3, NPY1R, DUSP9, ERVW-1, LAD1, RAB3B, GH2, OSBP2, PKP3, TPPP3, PSG5, KRT19, TACC2, GPC3, ALPP, ALDH3B2, SVEP1, PAPPA, CRYAB, PLK1, MUC15, CYP11A1, SPTLC3, PSG8, PHYHIPL, KIF20A, DACT2, ERVV-1, NOTUM, XAGE2, FPR3, THRSP, CLDN1, THSD7A, INHBA, CLEC4M, ATP6V1C2, IGSF5, PLAC1, SERPINB2, SULT2B1, CSH1, PAPPA2, CR1L, MMP1, NECTIN3, NCMAP, ERVH48-1, LGALS13, CSH2, TRIM29
Column: 41467_2025_61931_MOESM4_ESM.xlsx-S_data_10-GA_change-Unnamed_0

Paper: PMC12274584
